Source: Rummagene, which extracts columns of genes from supplementary tables. Genes are given as human symbols even where the study used another organism, and not in the table's order.

Genes (12): CAB39L, CHKB, FABP4, FST, HMGA2, IGF1, LEP, MAX, MC4R, MSTN, PRKAG3, RNF144A
Column: ijms-26-02323.nxml-Table_3-Gene

Paper: PMC11900380
